Paper: PMC11891243
Source: Rummagene, which extracts columns of genes from supplementary tables. Genes are given as human symbols even where the study used another organism, and not in the table's order.

Column: Table1.xlsx-S1-Table_S1_NRG_in_this_study
Genes (67): AKT1, AKT2, ALPL, ATG7, BST1, CD93, CEACAM3, CLEC6A, CPPED1, CREB5, CRISPLD2, CSF3, CSF3R, CTSG, CXCL8, CXCR1, CXCR2, CYBB, CYP4F3, DNASE1, DYSF, ELANE, ENTPD4, F3, FCAR, FCGR3B, FPR1, FPR2, G0S2, HMGB1, HPSE, IL17A, IL1B, IL6, IRAK4, ITGAM, ITGB2, KCNJ15, KCNN3, LILRB2, MAPK1, MAPK3, MGAM, MME, MMP9, MPO, MTOR, PADI4, PDE4B, PIK3CA, PTAFR, RIPK1, RIPK3, S100A12, SELP, SELPLG, SIGLEC14, SIGLEC5, SLC22A4, SLC25A37, TECPR2, TLR2, TLR4, TLR7, TLR8, TNF, TNFRSF10C

Column: Table1.xlsx-S2-Table_S2_Differentially_expressed_genes_between_subtypes_C2_vs_C1
Genes (249): ABI3, ACSM3, ADAP2, ADCY7, ADGRG6, AFF2, ALDH1A1, ANKRD18A, ANXA5, ANXA8, APOBEC3A, APP, AQP9, ARHGEF10L, ARMH1, AZU1, BASP1, BCL2A1, C1QTNF4, C2, C5AR1, CALR, CAMK1, CASP1, CAVIN2, CBX2, CCL23, CCR1, CCR5, CD14, CD163, CD1D, CD300A, CD300C, CD300E, CD300LB, CD36, CD4, CD86, CD93, CDC42EP3, CEBPE, CERCAM, CES1, CFD, CHST15, CLEC11A, CLEC2B, CLEC5A, CLEC7A, CLIP4, CPA3, CPNE8, CRACR2B, CST7, CT45A5, CTSG, CTSL, CTSS, CX3CR1, CXCL16, CYP2E1, CYTH4, CYTL1, DHRS9, DNM1, DOK2, DPY19L2, ECE1, ELANE, EPB41L3, EPSTI1, FCGR2C, FCGR3A, FCN1, FGD2, FGD4, FGFR1, FGL2, FGR, FPR1, FXYD6, GABRE, GIMAP7, GIMAP8, GYPC, HCK, HDC, HGF, HK3, HMOX1, HNMT, HOXA10, HOXA3, HOXA4, HOXA5, HOXA6, HOXA7, HOXA9, HOXB2, HOXB3, HOXB5, HOXB6, HTATIP2, HTR1F, IFI30, IGF2R, IGFBP2, IGLL1, IL10RA, IL1RN, IRF8, ITGAM, ITGAX, ITGB2, ITGB3, ITM2A, JAML, KCNE1, KCNE5, KCNQ1, KCTD12, KIAA0513, KIT, KLF4, KYNU, LDLRAD3, LFNG, LGALS2, LILRA1, LILRA2, LILRA5, LILRA6, LILRB1, LILRB2, LILRB3, LILRB4, LPO, LRP1, LRRC25, LSP1, LST1, LY86, LY96, MAFB, MEF2C, MEFV, MEIS1, MEST, MGST1, MMP2, MPEG1, MPO, MPP7, MS4A3, MS4A4A, MS4A6A, MSR1, MUC19, MYOF, NCF1, NCF2, NLRP12, NPW, NRBP2, NRGN, NTNG2, OAS1, PALM, PBX3, PCBP3, PDK4, PECAM1, PF4, PLA2G4A, PLBD1, PLPPR3, PLXNC1, PPBP, PRKAR2B, PRODH, PRRT4, PRSS57, PRTN3, PTAFR, PTK2, RAB27B, RAB7B, RBM47, RETN, RGCC, RGS10, RHOBTB3, RIPOR2, RTN4R, RXRA, S100A12, S100A4, S100A8, S100A9, SAMD11, SAMHD1, SCIMP, SCUBE1, SECTM1, SEL1L3, SGMS2, SH3TC1, SIGLEC10, SIGLEC7, SIGLEC9, SIRPB1, SLA, SLC11A1, SLC15A3, SLC28A3, SLC43A2, SLC7A7, SLC8A1, SLC9A9, SMIM24, SNX10, SORT1, SPARC, SPINK2, SPINT1, SPRY2, ST18, THBS1, TLR8, TMIGD2, TMT1B, TNFAIP2, TNFRSF1B, TNNI2, TNS3, TPSAB1, TPSB2, TRH, TRPS1, UGT2B11, UGT3A2, VCAN, VDR, VNN1, VNN2, VSIR, WASF1, ZNF532

Column: Table1.xlsx-S3-Table_S3_Model_genes_and_coefficients
Genes (22): AGRN, CBR1, CLCN5, CYP2E1, DPYSL2, EPB41L2, GBP2, HIP1, IGLL1, IL6R, KCTD15, KLF9, MRC1, NDFIP1, RAB27A, SH3BP5, SLC22A4, ST14, STAR, TNNT1, VNN1, ZNF532
